Gene lists read by software from the paper's tables and supplementary files (Rummagene). Names were converted to human gene symbols, whatever the organism studied; row order is not kept.

Genes (15): AKAP13, ALPK3, ANKRD33B, CCDC125, DENND1A, DNAH2, DNAI4, GCDH, KCNQ2, MCUB, MRPL17, PLA2G15, RINT1, SENP8, TMEM151A
Column: ol-20-06-12151.nxml--Gene
Caption: two samples was calculated to identify the DMRs. The top 10 DMRs were annotated (**Table III**)  Top 10 hypermethylated and top 10 hypomethylated CpG regions between the H2O2-treated and control groupsCCDC109BPLA2G15ALPK3DNAH2ANKRD33BCCDC125GCDHKCNQ2MRPL17DENND1AAKAP13TMEM151ASENP8WDR78RP1-151B14.6RINT1RP5-1112F19.2

Paper: PMC7520746
